Source: Rummagene, which extracts columns of genes from supplementary tables. Genes are given as human symbols even where the study used another organism, and not in the table's order.

Genes (31): AKT1, AKT2, BCKDK, CDK1, CDK2, CDK3, CDK4, CDK5, CLK1, CLK4, CSNK1A1, GRK2, MAK, MAP2K1, MAP2K2, MAPK1, MAPK10, MAPK3, MAPK7, MAPK8, MAPK9, PAK1, PAK2, PAK3, PAK4, PAK5, PAK6, PDK2, PKD1, SGK1, TTK
Column: mmc5.xlsx-NetworKIN_results_Tier_I-id
Caption: Supplementary File S4

Genes (82): ACLY, ADD1, AHNAK, ANXA2, API5, ARGLU1, ARHGEF6, ATP2B1, BCKDHA, BCKDK, BCLAF1, BRAF, CALD1, CARHSP1, CAV1, CCDC6, CCNK, CDK11B, CHAMP1, CLASRP, CTNND1, CTTN, DMTN, DNAJC5, EEF1D, EIF3C, FLNA, HNRNPD, HNRNPK, HSF1, HSPB1, IGF2R, ITPR1, ITPR3, KLC1, KRT8, LCP1, LMNA, LMNB1, LMNB2, MAP1B, MAP2, MAP2K2, MAP3K2, MAP4, MAPK1, MARCKS, MATR3, MYEF2, NCK1, NDRG1, NR3C1, NSFL1C, NUCKS1, NUCLEOLIN, NUMA1, NUP155, PDHA1, PEA15, PML, PPIG, PPP1R12A, PPP1R9B, PRKAR1A, PRKAR2A, RAP1GAP, RBM39, RCC1, RCSD1, SERBP1, SLC9A1, SNTB1, SON, SPTBN1, SRSF1, SRSF11, TBC1D4, TGFB1I1, TMPO, TNS1, TP53BP1, VIM
Column: mmc5.xlsx-NetworKIN_results_Tier_I-gene_name
Caption: Supplementary File S4

Genes (40): AKT1, AKT2, BCKDK, CDK1, CDK2, CDK3, CDK4, CDK5, CILK1, CLK1, CLK4, CSNK1A1, GRK2, HIPK2, MAK, MAP2K1, MAP2K2, MAP2K3, MAP2K6, MAPK1, MAPK10, MAPK3, MAPK7, MAPK8, MAPK9, NLK, PAK1, PAK2, PAK3, PAK4, PAK5, PAK6, PDK2, PKD1, PRKAA1, PRKAA2, ROCK1, RPS6KA2, SGK1, TTK
Column: mmc5.xlsx-NetworKIN_results_Tier_II-id
Caption: Supplementary File S4

Genes (128): ACACA, ACLY, ADD1, AHNAK, AKT1S1, ANXA2, API5, ARGLU1, ARHGEF12, ARHGEF6, ATP2B1, BCKDHA, BCKDK, BCL9L, BCLAF1, BRAF, BRD4, CALD1, CAMK2D, CARHSP1, CAV1, CCDC6, CCNK, CDK11B, CHAMP1, CLASRP, CRTC2, CTNND1, CTTN, DBNL, DMTN, DNAJC5, EEF1D, EGFR, EIF3C, EIF4B, FLNA, GAPDH, GIT1, HDAC7, HDGF, HNRNPC, HNRNPD, HNRNPK, HSF1, HSPB1, ICAM1, IGF2R, ITGA4, ITPR1, ITPR3, IWS1, KIDINS220, KLC1, KRT19, KRT8, LCP1, LMNA, LMNB1, LMNB2, LYN, MAP1B, MAP2, MAP2K2, MAP3K2, MAP4, MAPK1, MAPK3, MARCKS, MATR3, MME, MPRIP, MYEF2, MYH11, NCK1, NCOR1, NDRG1, NES, NHERF1, NR3C1, NSFL1C, NUCKS1, NUCLEOLIN, NUMA1, NUP155, PARN, PDHA1, PEA15, PKM, PKN2, PLEC, PML, PPFIBP1, PPIG, PPP1R12A, PPP1R9B, PRKAR1A, PRKAR2A, PRKAR2B, PRKCA, PSMD2, PSMF1, RAP1GAP, RBM39, RCC1, RCSD1, RPTOR, SERBP1, SH3KBP1, SLC9A1, SMARCC2, SNTB1, SON, SORBS2, SP100, SPAG9, SPTBN1, SRSF1, SRSF11, TBC1D4, TERF2IP, TGFB1I1, TMPO, TNS1, TP53BP1, TSC2, VCL, VIM
Column: mmc5.xlsx-NetworKIN_results_Tier_II-gene_name
Caption: Supplementary File S4

Genes (31): AKT1, AKT2, BCKDK, CDK1, CDK2, CDK3, CDK4, CDK5, CLK1, CLK4, CSNK1A1, GRK2, GSK3A, GSK3B, MAK, MAP2K1, MAP2K2, MAPK10, MAPK8, MAPK9, PAK1, PAK2, PAK3, PAK4, PAK5, PAK6, PDK2, PKD1, PRKACG, SGK1, TTK
Column: mmc5.xlsx-KinHub_results_Tier_I-Kinhub_kinase_name
Caption: Supplementary File S4

Genes (32): BCKDK, CDK1, CDK2, CDK3, CDK4, CDK5, CLK1, CLK4, CSNK1A1, GRK2, MAK, MAP2K1, MAP2K2, MAPK1, MAPK10, MAPK11, MAPK12, MAPK13, MAPK3, MAPK7, MAPK8, MAPK9, PAK1, PAK2, PAK3, PAK4, PAK5, PAK6, PDK2, PKD1, SGK1, TTK
Column: mmc5.xlsx-KinHub_results_Tier_I-NetworKIN_kinase_name
Caption: Supplementary File S4

Genes (164): ACACA, ACLY, ADD1, AHNAK, AKT1, AKT1S1, AKT2, ANXA2, API5, ARGLU1, ARHGEF12, ARHGEF6, ATP2B1, BCKDHA, BCKDK, BCL9L, BCLAF1, BRAF, BRD4, CALD1, CAMK2D, CARHSP1, CAV1, CCDC6, CCNK, CDK1, CDK11B, CDK2, CDK3, CDK4, CDK5, CHAMP1, CILK1, CLASRP, CLK1, CLK4, CRTC2, CSNK1A1, CTNND1, CTTN, DBNL, DMTN, DNAJC5, EEF1D, EGFR, EIF3C, EIF4B, FLNA, GAPDH, GIT1, GRK2, HDAC7, HDGF, HIPK2, HNRNPC, HNRNPD, HNRNPK, HSF1, HSPB1, ICAM1, IGF2R, ITGA4, ITPR1, ITPR3, IWS1, KIDINS220, KLC1, KRT19, KRT8, LCP1, LMNA, LMNB1, LMNB2, LYN, MAK, MAP1B, MAP2, MAP2K1, MAP2K2, MAP2K3, MAP2K6, MAP3K2, MAP4, MAPK1, MAPK10, MAPK3, MAPK7, MAPK8, MAPK9, MARCKS, MATR3, MME, MPRIP, MYEF2, MYH11, NCK1, NCOR1, NDRG1, NES, NHERF1, NLK, NR3C1, NSFL1C, NUCKS1, NUCLEOLIN, NUMA1, NUP155, PAK1, PAK2, PAK3, PAK4, PAK5, PAK6, PARN, PDHA1, PDK2, PEA15, PKD1, PKM, PKN2, PLEC, PML, PPFIBP1, PPIG, PPP1R12A, PPP1R9B, PRKAA1, PRKAA2, PRKAR1A, PRKAR2A, PRKAR2B, PRKCA, PSMD2, PSMF1, RAP1GAP, RBM39, RCC1, RCSD1, ROCK1, RPS6KA2, RPTOR, SERBP1, SGK1, SH3KBP1, SLC9A1, SMARCC2, SNTB1, SON, SORBS2, SP100, SPAG9, SPTBN1, SRSF1, SRSF11, TBC1D4, TERF2IP, TGFB1I1, TMPO, TNS1, TP53BP1, TSC2, TTK, VCL, VIM
Column: mmc5.xlsx-Kinase-subs_network_Tier_II-node
Caption: Supplementary File S4

Genes (265): AAK1, ABCF1, ACIN1, ACLY, ADD1, AFAP1, AFDN, AGFG1, AHNAK, AKAP13, AKAP17A, AKT1, ALDOA, AMPD2, ANK1, ANXA2, AP3D1, APBB1IP, API5, ARGLU1, ARHGAP1, ARHGEF17, ARHGEF6, ATXN2L, BCKDK, BCLAF1, BIN2, BRAF, CAMK2D, CANX, CARHSP1, CASC3, CAV1, CBX3, CCDC6, CCDC86, CCNK, CCNL1, CCNY, CCNYL1, CD2AP, CDH6, CDK11B, CDK13, CDK17, CHAMP1, CHCHD3, CLASP1, CLASP2, CLASRP, CLN6, CLTC, CNOT12, CRYAB, CTNND1, CTTN, DBN1, DDB2, DKC1, DMTN, DNAJC5, DTD1, EIF2A, EIF3B, EIF3C, EIF4ENIF1, EIF5B, ENSA, EPPK1, EPS15L1, ESYT2, EVL, EXOC1, FARP1, FCHO2, FKBP15, FLNA, FLNC, FMNL1, G3BP1, GAPVD1, GBF1, GIGYF1, GIGYF2, GLYR1, H4C1, HBA1, HBB, HDGF, HNRNPA1, HNRNPA3, HNRNPD, HNRNPK, HP1BP3, HS1BP3, HSF1, HSPB1, IFI16, IGF2R, IRF2BP2, ITPR1, ITPR3, ITPRID2, ITSN2, JPT1, KHDRBS1, KIF1B, KLC1, KRT8, LARP1, LARP7, LBR, LCP1, LIMA1, LMNA, LMNB1, LSP1, MACF1, MAP1B, MAP1S, MAP2, MAP2K2, MAP3K2, MAP4, MAP7D1, MAPK1, MARCKS, MATR3, MICAL3, MTDH, MYEF2, MYO18A, MYO9B, NAGK, NCK1, NDRG1, NECAP2, NELFE, NIPBL, NOP56, NR3C1, NRDC, NSFL1C, NUCKS1, NUCLEOLIN, NUMA1, NUP155, NUP98, OSBPL3, P2RY8, PABIR1, PBXIP1, PDLIM5, PEA15, PELP1, PFKL, PGK1, PGM2L1, PGM3, PGRMC1, PGRMC2, PHLDB2, PHRF1, PI4K2A, PIEZO1, PLEC, PLEKHO2, PLXDC2, PML, PNN, POLR2A, PPFIA1, PPFIBP1, PPHLN1, PPIG, PPP1R10, PPP1R12A, PPP1R9B, PRKAR1A, PRKD2, PRKRA, PRP4K, PTPN12, PTPRC, RAB3GAP1, RABGEF1, RALY, RBM10, RBM14, RBM15, RBM39, RCC1, RCSD1, RETREG3, RMDN3, RPS3, SAFB, SCAMP2, SEC22B, SEC31A, SERBP1, SF3B2, SH3BP5L, SIPA1, SIPA1L1, SLC12A7, SLC28A1, SLC35H1, SLC4A1, SLTM, SLU7, SNIP1, SNTB1, SNX1, SNX3, SON, SPTAN1, SRRM1, SRRM2, SRSF11, SRSF9, STIM1, STK11IP, SYNPO, SYNRG, TAGLN2, TBC1D4, TCOF1, THOC2, THRAP3, TJAP1, TJP2, TMEM230, TMPO, TNS1, TNS3, TOMM70, TP53BP1, TP53I11, TPD52L2, TRAFD1, TRIM28, TRIM3, TXLNA, UBAP2L, UBE2J1, UFD1, USF1, USP8, VAPB, VDAC1, VIM, VIPAS39, WDR44, WDR77, WRNIP1, YAP1, ZC3H13, ZC3H18, ZC3HC1, ZDHHC5, ZFP36L1, ZFR, ZNF638, ZYX
Column: mmc3.xlsx-sign_up-reg_Tier_I_75-Gene_name
Caption: Supplementary File S2

Genes (60): AAK1, ABI2, AHSG, ATP2B1, BCKDHA, BIN1, CALD1, CSRP1, CTNNA1, DAG1, EEF1D, EPB41L3, EPRS1, FLNA, HACD3, HSPB6, IRF2BPL, KANK2, KANK3, KNG1, KRT8, LMNB2, MARCKS, MTFR1L, MYH10, NDRG2, NEXN, OCIAD1, PALLD, PALM2AKAP2, PALM3, PDHA1, PDLIM2, PDLIM4, PDPK1, PDZK1IP1, PEBP1, PGM2, PKP4, PLEKHA6, PLEKHG3, PRKAR2A, RAP1GAP, S100A13, SERPINC1, SLC4A4, SLC9A1, SPTBN1, SRSF1, SYNPO, SYNPO2, TCEAL3, TGFB1I1, TJP1, TLN1, TNS1, TPI1, TTC7B, VCL, ZNF185
Column: mmc3.xlsx-sign_down-reg_Tier_I_75-Gene_name
Caption: Supplementary File S2

Genes (470): AAK1, ABCC4, ABCF1, ABLIM1, ABLIM3, ACACA, ACIN1, ACLY, ADD1, AFAP1, AFDN, AGAP1, AGFG1, AHNAK, AKAP13, AKAP17A, AKT1, AKT1S1, ALDOA, ALG3, AMPD2, ANK1, ANK3, ANXA2, AP3D1, APBB1IP, API5, ARFIP1, ARGLU1, ARHGAP1, ARHGAP31, ARHGAP4, ARHGEF12, ARHGEF17, ARHGEF6, ARHGEF7, ARK2N, ATP13A3, ATRX, ATXN2L, BAG3, BBX, BCKDK, BCL9L, BCLAF1, BET1, BICC1, BIN2, BMP2K, BNIP2, BNIP3L, BRAF, BRD4, C1orf52, C2CD5, C5AR1, CAMK2D, CAMSAP1, CAMSAP2, CANX, CARHSP1, CASC3, CAV1, CAV2, CBX3, CCDC6, CCDC86, CCDC88A, CCNK, CCNL1, CCNY, CCNYL1, CCT2, CD2AP, CDH6, CDK11B, CDK12, CDK13, CDK17, CDK18, CDK7, CDR2, CHAMP1, CHCHD3, CIC, CLASP1, CLASP2, CLASRP, CLN6, CLTC, CNOT12, CPSF7, CRTC2, CRYAB, CSTF3, CTNND1, CTTN, CTTNBP2NL, CUL4A, CYBA, DBN1, DBNL, DCP1B, DDB2, DDX51, DENND4C, DIDO1, DKC1, DMTN, DNAJC5, DOCK2, DOK3, DSG2, DTD1, EDC4, EEF2, EGFR, EHD2, EIF2A, EIF3B, EIF3C, EIF4B, EIF4ENIF1, EIF4G1, EIF4G3, EIF5B, ELF1, EML3, EML4, ENSA, EPB41, EPPK1, EPS15L1, EPS8L2, ERCC5, ESYT2, EVL, EXOC1, FARP1, FCER1G, FCHO2, FIP1L1, FKBP15, FLCN, FLNA, FLNC, FMNL1, FNBP1L, G3BP1, GAB1, GAPVD1, GBF1, GIGYF1, GIGYF2, GIT1, GLUD1, GLYR1, GNL1, GPATCH8, GPSM3, GTF3C3, H1-10, H4C1, HBA1, HBB, HDAC7, HDGF, HDLBP, HNF1B, HNRNPA1, HNRNPA3, HNRNPC, HNRNPD, HNRNPK, HP1BP3, HRC, HS1BP3, HSF1, HSPB1, HTT, ICAM1, IFI16, IGF2R, INTS1, IRAG1, IRF2BP2, ITGA4, ITPR1, ITPR3, ITPRID2, ITSN2, IWS1, JMJD1C, JPT1, JUP, KANK1, KHDRBS1, KIDINS220, KIF1B, KIF21A, KLC1, KLC4, KRI1, KRT19, KRT8, LARP1, LARP7, LASP1, LBR, LCP1, LIMA1, LIMCH1, LMNA, LMNB1, LMO7, LRRFIP1, LSP1, LYN, LZTS2, MACF1, MAP1B, MAP1S, MAP2, MAP2K2, MAP3K2, MAP4, MAP7D1, MAPK1, MAPK3, MARCKS, MARCKSL1, MATR3, MAVS, MICAL3, MINK1, MTDH, MTMR6, MYEF2, MYO15B, MYO18A, MYO9B, NAGK, NCK1, NCOR1, NDRG1, NDRG3, NECAP2, NELFE, NFIB, NIPBL, NKAP, NMT1, NONO, NOP56, NR3C1, NRDC, NSFL1C, NUCKS1, NUCLEOLIN, NUMA1, NUP153, NUP155, NUP214, NUP98, OSBPL3, P2RY8, PABIR1, PARN, PBXIP1, PCBP2, PDLIM5, PDS5B, PEA15, PELP1, PFKL, PGK1, PGM2L1, PGM3, PGRMC1, PGRMC2, PHC3, PHKB, PHLDB1, PHLDB2, PHRF1, PI4K2A, PIEZO1, PKM, PKN1, PKN2, PKP4, PLEC, PLEKHO2, PLXDC2, PLXNC1, PML, PNN, POGZ, POLR2A, PPFIA1, PPFIBP1, PPHLN1, PPIG, PPP1R10, PPP1R12A, PPP1R9B, PRKAR1A, PRKD2, PRKRA, PRP4K, PRRC2A, PRUNE2, PSMD2, PSMF1, PTPN12, PTPRC, PUM2, RAB11FIP1, RAB11FIP5, RAB3GAP1, RABGEF1, RAI14, RALY, RANBP2, RBM10, RBM14, RBM15, RBM25, RBM39, RBM7, RBM8A, RBMX, RBMX2, RCC1, RCSD1, REEP4, REPS1, RETREG3, RFFL, RMDN3, RNF20, RPS3, RPTOR, RRAGC, RSL1D1, RTKN, RTN1, SACK1H, SAFB, SAMD1, SART1, SASH1, SASH3, SCAF1, SCAF8, SCAMP2, SCFD1, SCRIB, SEC16A, SEC22B, SEC31A, SEPTIN9, SERBP1, SF3B2, SH3BP5L, SH3KBP1, SIPA1, SIPA1L1, SLC12A7, SLC16A1, SLC28A1, SLC35H1, SLC4A1, SLC66A2, SLCO2B1, SLTM, SLU7, SMARCA5, SMARCC2, SNIP1, SNTB1, SNX1, SNX3, SON, SP100, SP110, SPAG9, SPN, SPTAN1, SQSTM1, SRPK2, SRRM1, SRRM2, SRSF11, SRSF9, STARD3NL, STIM1, STK10, STK11IP, STUB1, SURF6, SYAP1, SYNM, SYNPO, SYNRG, SZRD1, TAGLN2, TBC1D10B, TBC1D4, TBXA2R, TCOF1, TERF2IP, TEX2, TFAP4, TFPT, THOC2, THRAP3, TJAP1, TJP2, TMEM230, TMPO, TMX1, TNS1, TNS3, TOMM70, TP53BP1, TP53I11, TPD52L2, TPR, TRAFD1, TRIM25, TRIM28, TRIM3, TRIM47, TRIP12, TRRAP, TSC2, TXLNA, U2SURP, UBAC1, UBAP2L, UBE2J1, UFD1, USF1, USP8, VAPB, VDAC1, VIM, VIPAS39, WAC, WAPL, WDR44, WDR77, WRNIP1, YAP1, ZC3H13, ZC3H18, ZC3HAV1, ZC3HC1, ZCCHC8, ZDHHC5, ZFP36L1, ZFR, ZMYND8, ZNF316, ZNF609, ZNF638, ZNF687, ZRANB2, ZYX
Column: mmc3.xlsx-sign_up-reg_Tier_II_50-Gene_name
Caption: Supplementary File S2

Genes (113): AAK1, ABI2, ABLIM1, ADD3, AHSG, AIFM1, ANK2, APEH, AQP1, ARVCF, ASAP2, ATP2B1, BASP1, BCKDHA, BIN1, CALD1, CAMK2D, COBLL1, CRIP2, CSRP1, CTNNA1, CYBRD1, DAG1, DMTN, DOCK9, EEF1D, EPB41L1, EPB41L3, EPRS1, FARP1, FILIP1L, FLNA, GAPDH, HACD3, HSPB6, HUWE1, IRF2BPL, KANK2, KANK3, KCTD12, KIF13B, KLHDC7A, KNG1, KRT8, LMNA, LMNB2, LMO7, MARCKS, MME, MPRIP, MTFR1L, MYH10, MYH11, MYH9, NDRG2, NES, NEXN, NHERF1, NIBAN2, NUMA1, OCIAD1, PALLD, PALM2AKAP2, PALM3, PDHA1, PDLIM2, PDLIM4, PDPK1, PDZK1IP1, PEBP1, PGM2, PGM5, PKP4, PLA2G4A, PLEKHA6, PLEKHG3, PPP1R14A, PRKAA2, PRKAR2A, PRKAR2B, PRKCA, PRPF40B, RAP1GAP, RELCH, S100A13, SERPINC1, SF3A1, SLC4A4, SLC9A1, SNTB2, SORBS2, SORBS3, SPTBN1, SRSF1, STX7, SYNPO, SYNPO2, TALDO1, TBC1D4, TCEAL3, TGFB1I1, TJP1, TLN1, TMOD3, TNS1, TNS2, TNXB, TPI1, TPMT, TTC7B, VCL, ZHX3, ZNF185
Column: mmc3.xlsx-sign_down-reg_Tier_II_50-Gene_name
Caption: Supplementary File S2

Genes (153): ADD1, AHCTF1, AHNAK, AHSG, AKAP1, AKAP12, ANK1, APOL1, AQP1, ARHGEF17, BASP1, BCLAF1, C2CD5, CALM1, CAMK2D, CAVIN1, CCM2, CDH6, CDHR2, CDK12, CDK13, CDK16, CLASRP, CLK3, CLU, CNOT12, CRTC3, CTNNB1, CTTN, CYBA, DAG1, DBNL, DFFA, DOCK9, DPYSL3, EEF1D, EEF2, EHD2, EIF4B, EPB41L3, EPRS1, EZR, FBXL20, FLNA, FUBP1, FYTTD1, GTF2F1, HNRNPA1, HNRNPH3, HNRNPK, ICAM1, ICE1, IFI16, IGFBP3, ILF3, IQGAP2, ITGB4, KNG1, LARP1, LEMD2, LMNB2, LRATD2, LSP1, MAP1B, MAP2K4, MAP4, MAPK3, MAPKAP1, MARCKS, MARCKSL1, MCM2, MECP2, MYO9B, MYOF, NAPA, NCBP1, NDRG1, NECAP1, NRBP2, NUCKS1, NUP98, OCLN, PAK1, PAK2, PCBP1, PCBP2, PCK2, PCM1, PCNP, PDHA1, PEA15, PGM2, PGM2L1, PGM5, PGRMC1, PHF12, PICALM, PKP2, PLEC, POLR2A, PRKAB1, PYGO2, RANBP2, RAPGEF6, RBM15, RBM39, RBMX, RCSD1, RFTN1, RPTOR, SCAF1, SEC31A, SEMA4B, SEPSECS, SERPINC1, SF3B1, SLC4A4, SNX3, SON, SORBS2, SQSTM1, SRRM1, SRRM2, STAT1, STAT3, SVIL, SYNPO2, TBC1D5, TCEAL3, TERF2IP, TFPT, THUMPD1, TJAP1, TJP2, TLN1, TNS1, TNS2, TOM1L1, TP53BP1, TTYH3, TWF1, UGDH, VDAC2, VIM, VTN, WDR77, WRAP53, ZC3H4, ZCCHC8, ZDHHC5, ZMYM4, ZRANB2, ZYX
Column: mmc3.xlsx-phospho-global_match_peptides-Gene_name
Caption: Supplementary File S2

Paper: PMC9637947
